Paper: PMC13524642
Gene lists read by software from the paper's tables and supplementary files (Rummagene). Names were converted to human gene symbols, whatever the organism studied; row order is not kept.

Column: v1.xml--Genes
Genes (6): ACTB MAP1LC3A NLRP3 PINK1 SIRT1 TIMM23
